Gene lists read by software from the paper's tables and supplementary files (Rummagene). Names were converted to human gene symbols, whatever the organism studied; row order is not kept.

Genes (118): ABHD3, ALDH18A1, AP3M2, ARRB2, BCAN, BRINP2, C1QC, CACYBP, CAPZA1, CARMIL1, CCDC177, CCDC47, CCM2, CD47, CD82, CD9, CELF2, CELSR2, CHRM3, CLUH, COBLL1, CPQ, CSMD1, CTNNBIP1, CTSF, CUX1, CXADR, CYFIP2, DACT3, DCAF6, DDX5, DGLUCY, DNAJA1, DNM3, DUS3L, ELMO1, EML2, EPB41L1, EPHB6, FBXO41, FN1, FSD1L, GALNT10, GMPR, GPM6A, GPR162, GRB14, GRIP1, GRM8, GSTM1, HAVCR2, HHAT, HIP1R, HMGA1, HMGCS1, HS2ST1, HSPB1, INSR, LAP3, LDB1, LIG1, LRP11, MAP1A, MAPKAPK2, MAPRE1, MAT2A, MEMO1, MICOS10-NBL1, MPEG1, NBEA, NEGR1, NEU1, NUMA1, OXSR1, PACSIN1, PEBP1, PGRMC2, PIP4P1, PITPNM2, PLA2G7, PLPPR1, PLXNA4, PMM1, PSAT1, PTCHD4, PTEN, RAP1GAP2, RIC8A, RIF1, S100A6, SH2D3C, SH3RF1, SLC1A1, SLC25A24, SLC25A29, SLC38A3, SLC39A12, SNTB2, SNX5, SPCS2, SPIRE1, SPR, SRGAP3, SSBP2, STAT5B, SYT7, TNR, TOR1AIP1, TRAP1, TRIQK, TUBB4A, TUBB4B, TXNL4A, UGT1A10, UNC5C, VAPA, WWC2, XKR4
Column: 41598_2023_33869_MOESM9_ESM.xlsx-AST_DEP_List-Gene; 41598_2023_33869_MOESM10_ESM.xlsx-AST_DEP_List-Gene
Caption: translated DEGs comprising DEGs from all neural cells that overlapped with DEPs (Supplementary Table **ST3**)  Supplementary Information 9

Genes (112): ABHD3, ALKBH5, ARF4, ARHGEF5, ATP2C1, BNIP3, BOLA2, BRINP2, CACNA2D1, CACNA2D2, CACYBP, CARMIL3, CCDC91, CD47, CELSR2, CHGB, CLIC1, CLUH, COBLL1, COG4, CTNNBIP1, CXADR, DCPS, DDX5, DNLZ, DNM3, DTNA, DUS3L, EML2, EPS15, FAH, FN1, FN3K, FUBP1, FXYD6, GABRG2, GALNT10, GRB14, GRM8, GSN, HIP1R, HMGA1, HMGCS1, HNRNPU, HP1BP3, INSR, JCAD, KAT5, KCNC2, LAMB2, LMNB1, MAP1A, MICOS10-NBL1, MPEG1, MTMR6, MZT1, NDRG3, NUCB2, NUMA1, NXF1, OSBPL10, OTUD6B, OXSR1, PACSIN1, PCBP4, PLPP3, PMM1, PPIA, PPP2R5B, PRKD3, PSAT1, PSEN1, PSIP1, PTEN, PTHLH, PTPN3, PTS, RAP1GAP2, RAP2B, RELN, RMDN1, RNMT, RPS5, RTN4IP1, S100A6, SEMA7A, SLC1A1, SLC24A4, SLC25A22, SLC38A3, SLC39A12, SLC6A8, SMARCC2, SNAP25, SPEG, SSBP2, SST, STAT5B, SUCLG2, TARDBP, TCF25, TDG, THOC5, TMEM160, TMOD1, TNR, TRIM28, TUBA4A, TUBB4A, TUBB4B, UNC5C, YDJC
Column: 41598_2023_33869_MOESM9_ESM.xlsx-PCN_DEP_List-Gene; 41598_2023_33869_MOESM10_ESM.xlsx-PCN_DEP_List-Gene
Caption: translated DEGs comprising DEGs from all neural cells that overlapped with DEPs (Supplementary Table **ST3**)  Supplementary Information 9

Genes (215): ABHD3, ACADVL, AK1, ALDH18A1, ALKBH5, AP3M2, ARF4, ARHGEF5, ARRB2, ATP2B4, ATP2C1, BCAN, BNIP3, BOLA2, BRINP2, BUB1B, C1QC, CACNA2D1, CACNA2D2, CACYBP, CAPZA1, CARMIL1, CARMIL3, CCDC177, CCDC47, CCDC91, CCM2, CD47, CD82, CD9, CELF2, CELSR2, CERS2, CHGB, CHRM3, CLIC1, CLUH, COBLL1, COG4, CPQ, CRYBB1, CSMD1, CSTB, CTNNBIP1, CTSF, CUX1, CXADR, CYFIP2, DACT3, DCAF6, DCPS, DDX5, DGLUCY, DNAJA1, DNLZ, DNM3, DTNA, DUS3L, ELMO1, EML2, EPB41L1, EPHB6, EPS15, FAH, FBXO41, FN1, FN3K, FSD1L, FUBP1, FUS, FXYD6, GABRG2, GALNT10, GMPR, GPM6A, GPR162, GRB14, GRIP1, GRM8, GSN, GSTM1, HAVCR2, HHAT, HIP1R, HMGA1, HMGCS1, HNRNPK, HNRNPU, HP1BP3, HS2ST1, HSPB1, INSR, JCAD, KAT5, KCNC2, KCNH7, LAMB2, LAP3, LDB1, LIG1, LMNB1, LRP11, MAP1A, MAPKAPK2, MAPRE1, MAT2A, MEMO1, MIB2, MICOS10-NBL1, MPEG1, MTDH, MTMR6, MZT1, NBEA, NDRG3, NEGR1, NEU1, NUCB1, NUCB2, NUMA1, NXF1, OSBPL10, OTUD6B, OXSR1, PACSIN1, PCBP4, PDK3, PEBP1, PGRMC2, PIP4P1, PITPNM2, PLA2G7, PLIN3, PLPP3, PLPPR1, PLXNA4, PMM1, PPIA, PPP2R5B, PRKAR1B, PRKD3, PSAT1, PSEN1, PSIP1, PTCHD4, PTEN, PTHLH, PTPN3, PTS, RAP1GAP2, RAP2B, RELN, RGS20, RIC8A, RIF1, RMDN1, RNMT, RPL15, RPL18, RPLP1, RPS5, RPSA, RTN4IP1, S100A16, S100A6, SEMA7A, SEZ6L2, SH2D3C, SH3RF1, SLC1A1, SLC24A4, SLC25A22, SLC25A24, SLC25A29, SLC38A3, SLC39A12, SLC6A8, SMARCC2, SNAP25, SNTB2, SNX5, SPCS2, SPEG, SPIRE1, SPR, SRGAP3, SSBP2, SST, STAT5B, SUCLG2, SYT7, TAMM41, TARDBP, TCF25, TDG, THOC5, THSD7A, TLN1, TMEM160, TMOD1, TNR, TOR1AIP1, TRAP1, TRIM28, TRIQK, TUBA4A, TUBB4A, TUBB4B, TXNL4A, UGT1A10, UNC5C, VAPA, WWC2, XKR4, YDJC
Column: 41598_2023_33869_MOESM9_ESM.xlsx-Translated_DEGs_List-Gene; 41598_2023_33869_MOESM10_ESM.xlsx-Translated_DEGs_List-Gene
Caption: translated DEGs comprising DEGs from all neural cells that overlapped with DEPs (Supplementary Table **ST3**)  Supplementary Information 9

Genes (5): CELSR2, DACT3, FN1, SLC38A3, TNR
Column: 41598_2023_33869_MOESM7_ESM.xlsx-ASTHETvsDEP-Gene
Caption: overlapping DEGs and DEPs, followed by PCNs from Nes-KO mice (Fig. 6C,D; Supplementary Table **ST3**)  Supplementary Information 7

Genes (27): AK1, ALDH18A1, BNIP3, CD82, CD9, CELSR2, CSTB, DACT3, EPS15, GSN, HMGCS1, KCNH7, MAP1A, MIB2, NUCB1, PACSIN1, PDK3, PLIN3, PRKAR1B, RGS20, SEZ6L2, SNAP25, SPEG, THSD7A, TMOD1, TUBA4A, TUBB4A
Column: 41598_2023_33869_MOESM7_ESM.xlsx-NPCKOvsDEP-Gene
Caption: overlapping DEGs and DEPs, followed by PCNs from Nes-KO mice (Fig. 6C,D; Supplementary Table **ST3**)  Supplementary Information 7

Genes (55): ABHD3, ALDH18A1, AP3M2, ARRB2, BCAN, BRINP2, C1QC, CACYBP, CAPZA1, CARMIL1, CCDC47, CCM2, CD82, CD9, CLUH, COBLL1, CSMD1, DACT3, DNAJA1, ELMO1, EML2, FN1, FSD1L, GALNT10, GRB14, HAVCR2, HMGCS1, LAP3, LIG1, MAP1A, MAPKAPK2, MAPRE1, MAT2A, MEMO1, MPEG1, PACSIN1, PITPNM2, PLA2G7, PMM1, PSAT1, RAP1GAP2, RIF1, S100A6, SH2D3C, SLC1A1, SLC38A3, SLC39A12, SNX5, SPCS2, SPIRE1, TNR, TRAP1, TUBB4A, TUBB4B, UGT1A10
Column: 41598_2023_33869_MOESM7_ESM.xlsx-ASTKOvsDEP-Gene
Caption: overlapping DEGs and DEPs, followed by PCNs from Nes-KO mice (Fig. 6C,D; Supplementary Table **ST3**)  Supplementary Information 7

Genes (8): ALDH18A1, CD82, CD9, DACT3, HMGCS1, MAP1A, PACSIN1, TUBB4A
Column: 41598_2023_33869_MOESM7_ESM.xlsx-ASTKO_NPCKOvsDEP-Gene
Caption: overlapping DEGs and DEPs, followed by PCNs from Nes-KO mice (Fig. 6C,D; Supplementary Table **ST3**)  Supplementary Information 7

Genes (54): ABHD3, ARHGEF5, BNIP3, BOLA2, BRINP2, CACNA2D1, CACYBP, CELSR2, CLIC1, CLUH, COBLL1, COG4, DNLZ, EML2, EPS15, FAH, FN1, GALNT10, GRB14, GSN, HMGCS1, JCAD, LAMB2, MAP1A, MPEG1, MTMR6, NDRG3, NUCB2, OTUD6B, PACSIN1, PMM1, PPIA, PSAT1, PTPN3, PTS, RAP1GAP2, RAP2B, RTN4IP1, S100A6, SEMA7A, SLC1A1, SLC25A22, SLC38A3, SLC39A12, SNAP25, SPEG, SUCLG2, TMEM160, TMOD1, TNR, TUBA4A, TUBB4A, TUBB4B, YDJC
Column: 41598_2023_33869_MOESM7_ESM.xlsx-PCNKOvsDEP-Gene
Caption: overlapping DEGs and DEPs, followed by PCNs from Nes-KO mice (Fig. 6C,D; Supplementary Table **ST3**)  Supplementary Information 7

Genes (12): BNIP3, CELSR2, EPS15, GSN, HMGCS1, MAP1A, PACSIN1, SNAP25, SPEG, TMOD1, TUBA4A, TUBB4A
Column: 41598_2023_33869_MOESM7_ESM.xlsx-PCNKO_NPCKOvsDEP-Gene
Caption: overlapping DEGs and DEPs, followed by PCNs from Nes-KO mice (Fig. 6C,D; Supplementary Table **ST3**)  Supplementary Information 7

Genes (23): ABHD3, BRINP2, CACYBP, CLUH, COBLL1, EML2, FN1, GALNT10, GRB14, HMGCS1, MAP1A, MPEG1, PACSIN1, PMM1, PSAT1, RAP1GAP2, S100A6, SLC1A1, SLC38A3, SLC39A12, TNR, TUBB4A, TUBB4B
Column: 41598_2023_33869_MOESM7_ESM.xlsx-PCNKO_ASTKOvsDEP-Gene
Caption: overlapping DEGs and DEPs, followed by PCNs from Nes-KO mice (Fig. 6C,D; Supplementary Table **ST3**)  Supplementary Information 7

Genes (31): ABI3, AFF1, APOB, CCDC134, COG4, CSMD1, CYP51A1, ELMO1, FXYD6, GNG2, HRK, INPP5D, LIMS2, MAP4K4, MOBP, NEGR1, NIT2, NR3C2, PARVB, PLEKHG1, PPP1R37, PRKD3, RAPSN, RELN, SH3RF1, SLC24A4, SUCLG2, TBC1D16, TREM2, UGT1A10, YDJC
Column: 41598_2023_33869_MOESM12_ESM.xlsx-AD-Gene_Protein
Caption: translated DEGs comprising DEGs from all neural cells that overlapped with DEPs (Supplementary Table **ST3**)  Supplementary Information 12

Genes (12): CCDC82, HIP1R, LHFPL2, MAP4K4, NSF, PDLIM2, RIMS2, RPS6KL1, SCN3A, SNCA, SORBS3, STAB1
Column: 41598_2023_33869_MOESM12_ESM.xlsx-PD-Gene_Protein
Caption: translated DEGs comprising DEGs from all neural cells that overlapped with DEPs (Supplementary Table **ST3**)  Supplementary Information 12

Genes (6): MACROD2, MOBP, NFASC, NPEPPS, PTPRF, TBK1
Column: 41598_2023_33869_MOESM12_ESM.xlsx-ALS-Gene_Protein
Caption: translated DEGs comprising DEGs from all neural cells that overlapped with DEPs (Supplementary Table **ST3**)  Supplementary Information 12

Genes (12): ADCY3, AFF1, ARHGEF10, CSMD1, DOCK10, ELMO1, HACE1, NPEPPS, PHLDB1, PITPNM2, PRR5L, RELN
Column: 41598_2023_33869_MOESM12_ESM.xlsx-MS-Gene_Protein
Caption: translated DEGs comprising DEGs from all neural cells that overlapped with DEPs (Supplementary Table **ST3**)  Supplementary Information 12

Genes (28): ARL6IP4, CACNA1C, CHADL, CISD2, CLIC1, CSMD1, DDR1, ETF1, FAM53C, FHIT, GALNT10, HLA-A, HSPE1, IFT81, MACROD2, MOG, MUSTN1, NEGR1, NEU1, NRGN, PCCB, PITPNM2, PTPRF, RPS6KL1, SEZ6L2, STAB1, TRIM39, YPEL4
Column: 41598_2023_33869_MOESM12_ESM.xlsx-Autism-Gene_Protein
Caption: translated DEGs comprising DEGs from all neural cells that overlapped with DEPs (Supplementary Table **ST3**)  Supplementary Information 12

Genes (76): ACSBG1, ANAPC7, ARL6IP4, ASH2L, CACNA1C, CACNA2D1, CACNA2D2, CARMIL1, CDH11, CHADL, CISD2, CLIC1, CNTN2, CORO7-PAM16, CSMD1, DDR1, DRG2, EFHD1, ETF1, FAM53C, FHIT, FOXP2, GALNT10, GNA12, GPM6A, GRAMD1B, HACE1, HHAT, HIP1R, HLA-A, HSPE1, IFT81, KYAT1, LCAT, LRRTM4, MGLL, MOG, MUSTN1, MYO18B, NCAM1, NEGR1, NEU1, NFIB, NLGN4X, NOL4, NPC1, NR3C2, NRGN, OSBPL10, PCCB, PITPNM2, PLA2G15, PPFIA2, PRKD3, PTPRF, RALGPS1, RELN, RMND5A, RPS6KL1, SEH1L, SEZ6L2, SHC4, SHISA6, SLC1A1, SPRED2, STAB1, TEX2, TOM1L2, TRANK1, TRIM39, TSPAN2, UGT1A10, YPEL1, YPEL4, ZNF365, ZZEF1
Column: 41598_2023_33869_MOESM12_ESM.xlsx-Schizophrenia-Gene_Protein
Caption: translated DEGs comprising DEGs from all neural cells that overlapped with DEPs (Supplementary Table **ST3**)  Supplementary Information 12

Genes (49): ANAPC7, ATP13A1, AVEN, CACNA1C, CACNA2D1, CACNA2D2, CARMIL1, CD47, CDH11, CHADL, CSMD1, CTSF, DNM2, FADS1, FAM53C, FHIT, FLT1, FUS, FYRD1, GNA12, GPM6A, GRAMD1B, GRIP1, HAPLN4, IFT81, KIAA1143, LSM12, MACROD2, MUSTN1, MVB12B, MYO18B, MYRF, NCAM1, NEGR1, NRGN, PITPNM2, PTPRF, RELN, REV1, RPL18, RPS6KL1, SCN3B, SHC4, SSBP2, STAB1, TEX2, THSD7A, TRANK1, ZZEF1
Column: 41598_2023_33869_MOESM12_ESM.xlsx-Bipolar_Disorder-Gene_Protein
Caption: translated DEGs comprising DEGs from all neural cells that overlapped with DEPs (Supplementary Table **ST3**)  Supplementary Information 12

Genes (14): CISD2, CSMD1, CUX1, FHIT, FOXP2, LRRTM4, MAPRE1, MOBP, PAWR, PTPRF, SULF2, TNR, UNC5B, UQCC2
Column: 41598_2023_33869_MOESM12_ESM.xlsx-ADHD-Gene_Protein
Caption: translated DEGs comprising DEGs from all neural cells that overlapped with DEPs (Supplementary Table **ST3**)  Supplementary Information 12

Genes (53): ACVR1B, AKTIP, ARPP21, CACNA1C, CACNA2D1, CACNA2D2, CARMIL1, CDH9, CELF2, CHADL, CHRM3, CLIC1, CSMD1, CTTNBP2, CUX1, ENPP2, FAM53C, FHIT, FOXP2, GMPR, GNA12, GPM6A, GRIP1, GRM8, HACE1, HLCS, IFT81, LMTK1, LRP11, MAP1LC3B, MBP, MFGE8, MYO10, MYO18B, NCAM1, NEGR1, NEU1, NRGN, PITPNM2, PLEKHH1, PRIMA1, PTPRF, RAPSN, RPS6KL1, SHC4, SLC6A7, STAB1, SULF2, SYNPR, TEX2, UBA7, UNC5C, ZZEF1
Column: 41598_2023_33869_MOESM12_ESM.xlsx-Depression-Gene_Protein
Caption: translated DEGs comprising DEGs from all neural cells that overlapped with DEPs (Supplementary Table **ST3**)  Supplementary Information 12

Genes (6): ERI3, GALNT10, GRM8, NEGR1, SNCA, TRIM39
Column: 41598_2023_33869_MOESM12_ESM.xlsx-Anxiety-Gene_Protein
Caption: translated DEGs comprising DEGs from all neural cells that overlapped with DEPs (Supplementary Table **ST3**)  Supplementary Information 12

Genes (28): APEH, ARPP21, CACNA2D2, CCDC134, CDH9, CUX1, DMXL2, FBXO41, HDGFL2, IFT81, LDB1, MACROD2, NCAM1, NEGR1, NSF, PITPNM2, PREX1, PTPRF, RHOA, RIMS2, RMDN1, RPL15, SEPTIN4, STAB1, SYT7, TNR, UBA7, ZNF365
Column: 41598_2023_33869_MOESM12_ESM.xlsx-Intelligence-Gene_Protein
Caption: translated DEGs comprising DEGs from all neural cells that overlapped with DEPs (Supplementary Table **ST3**)  Supplementary Information 12

Genes (80): AFF1, ARL17B, ARPC1B, CACNA1C, CACNA2D1, CACNA2D2, CAPN5, CARMIL1, CDH9, CELF2, CFDP1, CPSF4, CSMD1, CTSD, CTTNBP2, CUX1, CX3CR1, DMXL2, ELMO1, ERBB3, FHIT, FLT1, FOXP2, FRS2, GABRG2, GALNT10, GNG2, GORASP2, GOSR1, GPM6A, GRM8, HDGFL2, HNRNPL, HP1BP3, IFT81, KCNC2, LDB1, LIMS2, LMF1, LRRTM4, MACROD2, MOBP, MYO1D, MYORG, NCALD, NCAM1, NEGR1, NFIB, NIT2, NPC1, NRGN, NRIP1, NSF, PARVB, PCDHGA3, PLEKHG1, PLXNA2, PLXNA4, PREX1, PTPN3, PTPRF, PTPRK, RELN, RHOA, RIMS2, RPL15, SBF2, SEH1L, SNAP25, SNTB2, SPEG, SPRED2, STAB1, SYT7, TBC1D16, THSD7A, TNS3, UNC5C, ZMYM2, ZNF365
Column: 41598_2023_33869_MOESM12_ESM.xlsx-Cognitive-Gene_Protein
Caption: translated DEGs comprising DEGs from all neural cells that overlapped with DEPs (Supplementary Table **ST3**)  Supplementary Information 12

Genes (6): NLGN1, PPFIA2, PSEN1, PTEN, RELN, TIAM1
Column: 41598_2023_33869_MOESM5_ESM.xlsx-GO_0060998-Protein
Caption: KRT2, KRT15, KRT1 and KRT77 were associated with keratinisation and skin development (Supplementary Table **ST2c**)  Supplementary Information 5

Genes (9): APOB, ASS1, CD38, GJA1, KAT5, NRIP1, PTEN, RGS9, STAT5B
Column: 41598_2023_33869_MOESM5_ESM.xlsx-GO_0032355-Protein
Caption: KRT2, KRT15, KRT1 and KRT77 were associated with keratinisation and skin development (Supplementary Table **ST2c**)  Supplementary Information 5

Genes (5): CBLN1, LRRC4, NLGN1, PTEN, RELN
Column: 41598_2023_33869_MOESM5_ESM.xlsx-GO_0099084-Protein
Caption: KRT2, KRT15, KRT1 and KRT77 were associated with keratinisation and skin development (Supplementary Table **ST2c**)  Supplementary Information 5

Genes (8): DSC1, KRT1, KRT10, KRT14, KRT15, KRT2, KRT77, KRT79
Column: 41598_2023_33869_MOESM5_ESM.xlsx-GO_0031424-Protein
Caption: KRT2, KRT15, KRT1 and KRT77 were associated with keratinisation and skin development (Supplementary Table **ST2c**)  Supplementary Information 5

Genes (5): FOXO3, KCNC2, MICALL1, PTEN, WASF1
Column: 41598_2023_33869_MOESM5_ESM.xlsx-GO_1990089-Protein
Caption: KRT2, KRT15, KRT1 and KRT77 were associated with keratinisation and skin development (Supplementary Table **ST2c**)  Supplementary Information 5

Genes (9): ARF4, ARID1B, DNM3, NLGN1, PPFIA2, PSEN1, PTEN, RELN, TIAM1
Column: 41598_2023_33869_MOESM5_ESM.xlsx-GO_0060996-Protein
Caption: KRT2, KRT15, KRT1 and KRT77 were associated with keratinisation and skin development (Supplementary Table **ST2c**)  Supplementary Information 5

Genes (5): CBLN1, LRRC4, NLGN1, PTEN, SEMA4A
Column: 41598_2023_33869_MOESM5_ESM.xlsx-GO_1904861-Protein
Caption: KRT2, KRT15, KRT1 and KRT77 were associated with keratinisation and skin development (Supplementary Table **ST2c**)  Supplementary Information 5

Genes (10): DAPK3, DDR1, EFNA5, FMN1, ITGB1BP1, LDB1, NF2, PTEN, RAC1, RHOA
Column: 41598_2023_33869_MOESM5_ESM.xlsx-GO_0001952-Protein
Caption: KRT2, KRT15, KRT1 and KRT77 were associated with keratinisation and skin development (Supplementary Table **ST2c**)  Supplementary Information 5

Genes (16): ABCB6, ACVR1B, AP3B1, DACT2, DSC1, FGFR2, KRT1, KRT10, KRT14, KRT15, KRT2, KRT77, KRT79, NUMA1, PSEN1, SMAD4
Column: 41598_2023_33869_MOESM5_ESM.xlsx-GO_0043588-Protein
Caption: KRT2, KRT15, KRT1 and KRT77 were associated with keratinisation and skin development (Supplementary Table **ST2c**)  Supplementary Information 5

Genes (6): ADCY3, EFNA5, FOXO3, GNG2, GRAMD1B, PTEN
Column: 41598_2023_33869_MOESM5_ESM.xlsx-GO_0097306-Protein
Caption: KRT2, KRT15, KRT1 and KRT77 were associated with keratinisation and skin development (Supplementary Table **ST2c**)  Supplementary Information 5

Genes (15): ACADVL, BCAN, C1QC, CD82, CERS2, CRYBB1, GRB14, GSN, HAVCR2, LAP3, MPEG1, PLIN3, S100A6, SLC38A3, TLN1
Column: 41598_2023_33869_MOESM3_ESM.xlsx-HTup-Common_Gene_Protein
Caption: upregulated and 4 were downregulated consistently (Fig. 2B,C; Supplementary Fig. 2A,B; and Supplementary Table **ST2**)  Supplementary Information 3

Genes (8): BCAN, C1QC, CD82, CERS2, CRYBB1, GRB14, GSN, HAVCR2
Column: 41598_2023_33869_MOESM3_ESM.xlsx-Fup-Common_Gene_Protein
Caption: upregulated and 4 were downregulated consistently (Fig. 2B,C; Supplementary Fig. 2A,B; and Supplementary Table **ST2**)  Supplementary Information 3

Genes (8): ACADVL, C1QC, CD82, CERS2, CRYBB1, GSN, LAP3, PLIN3
Column: 41598_2023_33869_MOESM3_ESM.xlsx-P42up-Common_Gene_Protein
Caption: upregulated and 4 were downregulated consistently (Fig. 2B,C; Supplementary Fig. 2A,B; and Supplementary Table **ST2**)  Supplementary Information 3

Genes (13): B2M, CASQ2, CSRP1, EMILIN2, FYRD1, LGALS3BP, LGI3, MSN, NCF2, RND1, SLC4A2, THRB, ZNF365
Column: 41598_2023_33869_MOESM2_ESM.xlsx-GROUPvsASDmodule-genelists
Caption: response modules: LGALS3BP, SLC1A3, CYBRD1, TLN1, LPAR1, ATP1A2, SLCO2B1, CLDN11 and B2M (Supplementary Table **ST1**)  Supplementary Information 2

Genes (22): ABTB2, AXL, BTBD17, CDKN2C, CMTM6, CYBRD1, FGFR3, GAB1, GATM, LGALS3BP, MFGE8, MSN, MYO10, NHERF1, NOTCH1, PLIN3, SALL1, SLC1A3, SNX33, TLN1, TMEM123, WSCD1
Column: 41598_2023_33869_MOESM2_ESM.xlsx-kME8_vs_HTup-Common_Gene
Caption: response modules: LGALS3BP, SLC1A3, CYBRD1, TLN1, LPAR1, ATP1A2, SLCO2B1, CLDN11 and B2M (Supplementary Table **ST1**)  Supplementary Information 2

Genes (66): ACSBG1, ALPL, ATP10B, ATP1A2, B2M, CA2, CHADL, CLDN11, CMTM5, CNP, CPM, CPOX, CTSD, CYP27A1, DAAM2, EFHD1, ELOVL1, ENDOD1, ENPP2, ERBB3, EVI2A, GJB1, GM2A, GPRC5B, GSN, HAPLN2, HEPACAM, HIPK2, HTRA1, KNDC1, LGI3, LMTK1, LPAR1, LYNX1, MAG, MBP, MOBP, NEFL, OLIG1, PADI2, PBXIP1, PDE8A, PLEKHB1, PLLP, PLP1, PLXNB3, PMP22, PPP1R14A, PRR18, PYGM, RAB37, RGS5, S100A6, S100B, SEC14L5, SHC4, SLCO2B1, SPEF1, SRD5A3, TF, TMEM125, TMEM63A, TP53INP2, TTYH2, UGT8, ZNF488
Column: 41598_2023_33869_MOESM2_ESM.xlsx-kME13_vs_HTup-Common_Gene
Caption: response modules: LGALS3BP, SLC1A3, CYBRD1, TLN1, LPAR1, ATP1A2, SLCO2B1, CLDN11 and B2M (Supplementary Table **ST1**)  Supplementary Information 2

Genes (15): B2M, BCAN, CASQ2, CRYAB, CSRP1, F3, FLT1, GPR17, GRIN2C, HLA-A, ITIH5, LGALS9, RAB31, SLC1A3, SLCO1C1
Column: 41598_2023_33869_MOESM2_ESM.xlsx-kME15_vs_HTup-Common_Gene
Caption: response modules: LGALS3BP, SLC1A3, CYBRD1, TLN1, LPAR1, ATP1A2, SLCO2B1, CLDN11 and B2M (Supplementary Table **ST1**)  Supplementary Information 2

Genes (29): AFF1, ARPC1B, ATP1A2, B2M, C1QA, C1QB, CD82, CLDN11, CTSS, CYBRD1, EMILIN2, FLT1, GRN, ITGB4, ITIH5, ITPRIPL2, LDLRAP1, LGALS3BP, LGALS9, LPAR1, MCAM, MPEG1, NCF2, SLCO2B1, TLN1, TSPAN15, UBA7, UNC93B1, VWF
Column: 41598_2023_33869_MOESM2_ESM.xlsx-kME18_vs_HTup-Common_Gene
Caption: response modules: LGALS3BP, SLC1A3, CYBRD1, TLN1, LPAR1, ATP1A2, SLCO2B1, CLDN11 and B2M (Supplementary Table **ST1**)  Supplementary Information 2

Genes (12): ABTB2, CHST3, CYBRD1, LGALS3BP, MFGE8, NHERF1, NOTCH1, NOTCH3, SALL1, SLC4A2, SNX33, WSCD1
Column: 41598_2023_33869_MOESM2_ESM.xlsx-kME8_vs_Fup-Common_Gene
Caption: response modules: LGALS3BP, SLC1A3, CYBRD1, TLN1, LPAR1, ATP1A2, SLCO2B1, CLDN11 and B2M (Supplementary Table **ST1**)  Supplementary Information 2

Genes (29): ADAMTS4, ALPL, CNP, CPM, ELOVL1, GALNT6, GJB1, GRIK4, GSN, HAPLN2, HEPACAM, HIPK2, KNDC1, LGI3, LMTK1, MAG, MBP, OLIG1, OPALIN, PDE8A, PLLP, PLXNB3, PPP1R14A, PRR18, SCN4B, SOX10, TMEM125, TP53INP2, TTYH2
Column: 41598_2023_33869_MOESM2_ESM.xlsx-kME13_vs_Fup-Common_Gene
Caption: response modules: LGALS3BP, SLC1A3, CYBRD1, TLN1, LPAR1, ATP1A2, SLCO2B1, CLDN11 and B2M (Supplementary Table **ST1**)  Supplementary Information 2

Genes (7): BCAN, CASQ2, ENTREP1, GPR17, GRIN2C, ITIH5, S100A16
Column: 41598_2023_33869_MOESM2_ESM.xlsx-kME15_vs_Fup-Common_Gene
Caption: response modules: LGALS3BP, SLC1A3, CYBRD1, TLN1, LPAR1, ATP1A2, SLCO2B1, CLDN11 and B2M (Supplementary Table **ST1**)  Supplementary Information 2

Genes (17): AFF1, ARPC1B, ARSG, C1QA, C1QB, CD82, CTSS, CYBRD1, GRN, ITIH5, LDLRAP1, LGALS3BP, MCAM, NCF2, PLD1, S100A16, TSPAN15
Column: 41598_2023_33869_MOESM2_ESM.xlsx-kME18_vs_Fup-Common_Gene
Caption: response modules: LGALS3BP, SLC1A3, CYBRD1, TLN1, LPAR1, ATP1A2, SLCO2B1, CLDN11 and B2M (Supplementary Table **ST1**)  Supplementary Information 2

Genes (8): BTBD17, LGALS3BP, MFGE8, NHERF1, PLIN3, SALL1, SNX33, WSCD1
Column: 41598_2023_33869_MOESM2_ESM.xlsx-kME8_vs_P42up-Common_Gene
Caption: response modules: LGALS3BP, SLC1A3, CYBRD1, TLN1, LPAR1, ATP1A2, SLCO2B1, CLDN11 and B2M (Supplementary Table **ST1**)  Supplementary Information 2

Genes (34): ATP10B, B2M, BCAS1, CLDN11, CMTM5, CNP, CPM, ELOVL1, ERBB3, GJB1, GSN, HAPLN2, KNDC1, LGI3, MAG, MBP, MOBP, OLIG1, PADI2, PDE8A, PLEKHB1, PLLP, PLXNB3, PPP1R14A, PRR18, S100B, SCN4B, SEC14L5, SLC12A2, SOX10, TP53INP2, TPPP3, TTYH2, ZNF488
Column: 41598_2023_33869_MOESM2_ESM.xlsx-kME13_vs_P42up-Common_Gene
Caption: response modules: LGALS3BP, SLC1A3, CYBRD1, TLN1, LPAR1, ATP1A2, SLCO2B1, CLDN11 and B2M (Supplementary Table **ST1**)  Supplementary Information 2

Genes (25): APOD, BCAS1, CA2, CD9, CLDN11, CNP, ERMN, GJB1, GSN, HAPLN2, LGI3, MAG, MBP, MOBP, PLEKHB1, PLP1, PPP1R14A, PRR18, RNF13, SEC14L5, SLC12A2, TF, TPPP3, TTYH2, UGT8
Column: 41598_2023_33869_MOESM2_ESM.xlsx-kME13_vs_P42Mup-Common_Gene
Caption: response modules: LGALS3BP, SLC1A3, CYBRD1, TLN1, LPAR1, ATP1A2, SLCO2B1, CLDN11 and B2M (Supplementary Table **ST1**)  Supplementary Information 2

Genes (12): ABI3BP, ARPP21, BEX4, CDH9, FYRD1, GPRASP1, NCALD, OPRK1, SNCA, SSTR1, YPEL4, ZNF365
Column: 41598_2023_33869_MOESM2_ESM.xlsx-kME17_vs_HTdown-Common_Gene
Caption: response modules: LGALS3BP, SLC1A3, CYBRD1, TLN1, LPAR1, ATP1A2, SLCO2B1, CLDN11 and B2M (Supplementary Table **ST1**)  Supplementary Information 2

Genes (7): CREM, ESRRG, GABRG2, NDFIP2, PCSK1, PPP2CB, ZNF365
Column: 41598_2023_33869_MOESM2_ESM.xlsx-kME13_vs_Fdown-Common_Gene
Caption: response modules: LGALS3BP, SLC1A3, CYBRD1, TLN1, LPAR1, ATP1A2, SLCO2B1, CLDN11 and B2M (Supplementary Table **ST1**)  Supplementary Information 2

Genes (5): GABRG2, NDFIP2, PPP2CB, RND1, ZNF365
Column: 41598_2023_33869_MOESM2_ESM.xlsx-kME16_vs_Fdown-Common_Gene
Caption: response modules: LGALS3BP, SLC1A3, CYBRD1, TLN1, LPAR1, ATP1A2, SLCO2B1, CLDN11 and B2M (Supplementary Table **ST1**)  Supplementary Information 2

Genes (8): ABI3BP, BEX4, EBAG9, SLITRK2, SNCA, SSTR1, THRB, ZNF365
Column: 41598_2023_33869_MOESM2_ESM.xlsx-kME17_vs_P42down-Common_Gene
Caption: response modules: LGALS3BP, SLC1A3, CYBRD1, TLN1, LPAR1, ATP1A2, SLCO2B1, CLDN11 and B2M (Supplementary Table **ST1**)  Supplementary Information 2

Paper: PMC10130134 (part 2 of 2)
